Gene lists read by software from the paper's tables and supplementary files (Rummagene). Names were converted to human gene symbols, whatever the organism studied; row order is not kept.

Genes (7): TNFRSF8, CD19, ERBB3, TACSTD2, CD33, ERBB2, CD22
Column: MCO2-5-e671.nxml-TABLE_2-Target

Paper: PMC11283588
